Gene lists read by software from the paper's tables and supplementary files (Rummagene). Names were converted to human gene symbols, whatever the organism studied; row order is not kept.

Genes (10): AGBL1, DPP6, MFGE8, NELL1, NAV2, EFCAB11, FOXN3, IL16, PARVA, GALNT18
Column: v1.xml-Table_3-Position

Paper: PMC3389282
